Gene lists read by software from the paper's tables and supplementary files (Rummagene). Names were converted to human gene symbols, whatever the organism studied; row order is not kept.

Genes (9): DAZL DDX4 GAPDH MAGEA4 PCNA PRDM1 SP1 TET1 ZBTB16
Column: fphys-13-843825.nxml--Gene
Caption: synthesized by Shanghai Shenggong. Primer pairs used in the experiments are listed in following **Table 1**  QRT-PCR primersGAPDHTET1PLZFGFRα1PCNACylin ACylin EMAGE4PRDM1VASADAZLC-KITSP1

Paper: PMC8879134
